Paper: PMC2773723
Source: Rummagene, which extracts columns of genes from supplementary tables. Genes are given as human symbols even where the study used another organism, and not in the table's order.

Column: zjw2582.nxml--Gene
Caption: percent, number of unmatched masses, sequence coverage, -fold change, and functions, are listed in **Table II**  Differentially expressed proteins identified by 2-DE and MS analysis between tetracycline-treated (HBV suppression) and non-tetracycline-treated (HBV induction) HepAD38 cellsAt a 2-fold difference cutoff in intensity, 40 spots were selected for further MALDI-TOF-MS/MS-MS analysis, and 23 proteins were finally identified. CI, confidence intervalSOD1PRDX2PRDX3PDHBENO1ALDHATP5DATP5BCTSDTUBA6LMNB1ACTBFABPPCNAHNRPKCALRCPN60GRP78CCT5PDIA3CCT6ALAMBRPHB
Genes (8): HSPA5 EIF2AK2 OAS3 OAS2 GAPDH ISG15 OAS1 OASL

Column: zjw2582.nxml--Abbreviation
Genes (21): ACTB PRDX2 ENO1 CTSD PHB1 RPSA SOD1 ATP5F1B LMNB1 PDIA3 HSPD1 HNRNPK TUBA1C PRDX3 CCT6A PDHB CCT5 ATP5F1D HSPA5 PCNA CALR
